Paper: PMC11145857
Source: Rummagene, which extracts columns of genes from supplementary tables. Genes are given as human symbols even where the study used another organism, and not in the table's order.

Column: 12943_2024_2029_MOESM3_ESM.xlsx-Sequences-Unnamed_1
Genes (8): SNRPN, PDGFB, SLC40A1, TMEM176A, BAMBI, ITGB6, TMEM150A, TGFB3
